Paper: PMC3918879
Source: Rummagene, which extracts columns of genes from supplementary tables. Genes are given as human symbols even where the study used another organism, and not in the table's order.

Column: v1.xml-Table_2-Gene
Genes (14): EGR2, FGD4, FIG4, GDAP1, GJB1, INF2, MPZ, MTMR2, NDRG1, NEFL, PMP22, PRX, SBF2, SH3TC2

Column: v1.xml-Table_3-Gene_or_locus
Genes (19): AARS1, DNM2, DYNC1H1, GDAP1, GJB1, HINT1, HSPB1, HSPB8, KIF1B, LMNA, LRSAM1, MED25, MFN2, MPZ, NEFL, PRPS1, TFG, TRPV4, YARS1

Column: v1.xml-Table_5-Gene_or_locus
Genes (11): ATL1, CCT5, DNMT1, DST, ELP1, KIF1A, NTRK1, RETREG1, SPTLC1, SPTLC2, WNK1

Column: v1.xml-Table_7-Gene
Genes (10): ABCD1, ARSA, ATM, CYP27A1, GALC, GLA, HMBS, TTR, TYMP, XPC
